Source: Rummagene, which extracts columns of genes from supplementary tables. Genes are given as human symbols even where the study used another organism, and not in the table's order.

Genes (6): GAPDH, TLR4, TIRAP, IRF5, IKBKG, TRAF6
Column: fimmu-11-01611.nxml--Unnamed_0
Caption: was used as the reference gene. The primers for qRT- PCR are shown in **Table 2**  Primer sequences used in this studyTLR-4TIRAPMyD88TRAF6p38NEMOIRF5GAPDH

Paper: PMC7424006
